Gene lists read by software from the paper's tables and supplementary files (Rummagene). Names were converted to human gene symbols, whatever the organism studied; row order is not kept.

Genes (13): PF4, CXCL9, CXCL10, CXCL3, CXCL12, CXCL11, CXCL2, CXCL1, CXCL13, CXCL5, CXCL8, CXCL6, PPBP
Column: cancers-15-00167.nxml--CXC
Caption: physiological and pathological effects of the CXC chemokines is summarized in Figure 1 and **Table 1**  CXC chemokine effects in physiological and pathological conditionCXCL1CXCL2CXCL3CXCL4CXCL5CXCL6CXCL7CXCL8CXCL9CXCL10CXCL11CXCL12CXCL13

Paper: PMC9818145
